Paper: PMC539058
Source: Rummagene, which extracts columns of genes from supplementary tables. Genes are given as human symbols even where the study used another organism, and not in the table's order.

Column: pbio.0030002.st001.doc-0-Symbol
Caption: interferon (IFN) signaling and apoptosis pathways, and several transcription factors involved in immune regulation (**Table S1**)  Target InformationGene names, symbols, and LocusLink and GenBank accession numbers, as well as primer sequences, are listed for all targets.(160 KB DOC)  Click here for additional data file
Genes (63): CIITA IFNAR1 GATA3 TYK2 IRF5 CASP9 CASP6 NFKBIB STAT6 IFNAR2 CD86 GZMB IFNGR1 ITGA4 IL10RB IFNGR2 JAK2 ITGAL STAT2 STAT1 IRF4 IL12A CASP4 IL13RA1 IL10 CD44 HRAS IRF6 NFKBIA IL12RB1 FOS IRF3 ITGB2 CASP8 TRADD ITGB1 FAS JAK1 IL4R CASP5 IRF8 IRF2 NFKB1 STAT3 CASP1 IFNG CASP2 CASP10 BAX CASP3 SOS1 CCL5 IL12RB2 MAP3K1 GRB2 STAT4 TBX21 CD28 CASP7 CRADD NFKB2 IL2RG JUND
